Paper: PMC11436793
Gene lists read by software from the paper's tables and supplementary files (Rummagene). Names were converted to human gene symbols, whatever the organism studied; row order is not kept.

Column: 41467_2024_52231_MOESM1_ESM.pdf-12-RBP_Target
Genes (9): HNRNPC HNRNPK HNRNPL IGF2BP1 KHSRP PCBP1 RBFOX2 RBM22 TRA2A

Column: 41467_2024_52231_MOESM1_ESM.pdf-13-RBM22
Genes (14): FUS HNRNPC HNRNPK HNRNPL IGF2BP1 KHSRP PCBP1 RBFOX2 RBM22 SRSF9 TAF15 TARDBP TIA1 TRA2A
